Paper: PMC151296
Source: Rummagene, which extracts columns of genes from supplementary tables. Genes are given as human symbols even where the study used another organism, and not in the table's order.

Column: gb-2003-4-2-206.nxml--Protein
Caption: Sp**1**  Summary of the functional features of Sp1-like/KLF family members-KLF14KLF1KLF2KLF3KLF4KLF5KLF6KLF7KLF8KLF9KLF10KLF11KLF12KLF13KLF15KLF16
Genes (13): KLF2, KLF4, KLF9, KLF10, KLF1, KLF8, KLF15, KLF7, KLF5, KLF12, KLF3, KLF6, KLF14

Column: gb-2003-4-2-206.nxml--KLF_number
Caption: Sp**1**  Summary of the functional features of Sp1-like/KLF family members-KLF14KLF1KLF2KLF3KLF4KLF5KLF6KLF7KLF8KLF9KLF10KLF11KLF12KLF13KLF15KLF16
Genes (16): KLF15, KLF2, KLF12, KLF1, KLF8, KLF3, KLF11, KLF7, KLF10, KLF14, KLF6, KLF4, KLF9, KLF16, KLF13, KLF5
